Paper: PMC4704670
Source: Rummagene, which extracts columns of genes from supplementary tables. Genes are given as human symbols even where the study used another organism, and not in the table's order.

Column: supp_jiv447_jiv447supp_table5.xlsx-263_genes_2-fold_at_dx_P_0_05-Unnamed_1
Caption: Supplementary Data
Genes (90): ABHD12, ADGRE1, AMN, APBA2, ATP8A2, CA6, CACHD1, CARNS1, CCR7, CD163L1, CD180, CD248, CD27, CFAP44, CMBL, CNKSR2, CR1, CTTNBP2, CUL5, DNASE2, EMP2, ENPP2, EPHB4, EPHX2, FARP1, FOXP1, GAL3ST4, GPA33, GPR34, HOOK1, HTR2B, HTR7, IFT140, IGF1, ITGA6, ITGB5, KAT2A, KCNAB1, KCNJ10, LDLRAP1, LEF1, LMF1, LRP5, LRP6, LY9, MAL, MAN1C1, MARCKS, MCF2L, MERTK, METAP1D, MPZL2, NID1, NOG, NT5E, PECAM1, PFN2, PITPNM2, PLAG1, PLEKHB1, PLXNC1, PRAG1, QPRT, RAB42, RASGRF2, REG4, RPL15, RUNX2, SCARB1, SELENOP, SERPINF1, SPATA13, SPON1, SULT1B1, SUPT3H, TBXA2R, TCEA3, TCF7, TMEM204, TMEM86A, TNFRSF17, TNFRSF21, TNRC6A, TXK, WASF1, ZBED3, ZNF418, ZNF503, ZNF662, ZNF704

Column: supp_jiv447_jiv447supp_table5.xlsx-263_genes_2-fold_at_dx_P_0_05-Unnamed_7
Caption: Supplementary Data
Genes (71): ACTA2, AFAP1L2, AHNAK, ANKS1B, APOD, B4GALT6, BRCA1, BRIP1, CCDC15, CD70, CDCA8, COL5A3, CTLA4, CXCR6, DDIAS, DHCR24, DIXDC1, DNAJC18, DPF3, ELOVL4, EME1, F2R, FAM110C, FAM167A, FAS, FASLG, FCER2, FEZ1, GNG4, GNLY, HMHB1, HOPX, IL15, IRF4, JAKMIP1, KLK1, KNSTRN, LAG3, LMCD1, MAMLD1, MCAM, MCM8, MYH10, NCALD, NDFIP2, NIBAN1, NNMT, NR4A2, PRDM1, PRF1, PRKCE, PRUNE2, PTPN3, PTTG1, RAPGEF3, RNF213, RPL39L, SH2D1A, SHC4, SLAMF1, SLC35G2, SNAP25, STARD4, SYNGR3, SYNM, TBX21, TIFA, TSPAN2, TSPAN5, UBXN10, VAMP5

Column: jiv447.nxml--Gene_Symbol
Caption: M. tuberculosis in cultures of diluted whole-blood specimens, samples collected at diagnosis and after **2**  Genes Most Significantly Differentially Expressed Between the Tuberculosis-Relapse and Cured Groups After Stimulation With Mycobacterium tuberculosis In VitroC17orf76?HSH2DGNLYPRUNE2ADAM19RAB27APRF1FAM110CTFDP2FASLGRUNX2ANKRD36BP2TBXA2RMETAP1DSGK223CA6IFT140IGLL3P
Genes (15): ADAM19, CA6, FAM110C, FASLG, GNLY, HSH2D, IFT140, METAP1D, PRAG1, PRF1, PRUNE2, RAB27A, RUNX2, TBXA2R, TFDP2

Column: supp_jiv447_jiv447supp_table3.xlsx-668_genes_in_WBA_ANOVA-Gene_Symbol
Caption: Supplementary Data
Genes (425): ABCA5, ABCC5, ABHD12, ABHD2, ACLY, ACTA2, ADAM19, ADGRE1, ADIPOR1, AFAP1L2, AGO2, AHNAK, AMN, ANKRD28, ANKS1B, APBA2, APOBEC3G, APOD, ARHGAP19, ARHGAP32, ARHGEF39, ARLN, ARMC8, ARPC5L, ASPHD2, ATAD2, ATF7IP, ATP2B4, ATP8A2, ATXN1, AUP1, B3GAT3, B4GALT6, BLM, BNIP3, BRCA1, BRD7, BRIP1, BTG3, C17orf75, C20orf96, C2CD2, CA6, CACHD1, CARNS1, CCDC15, CCDC50, CCL28, CCNH, CCP110, CCR7, CD163L1, CD180, CD248, CD27, CD58, CD70, CDC16, CDCA8, CDK6, CDK8, CEP152, CEP97, CEPT1, CFAP44, CHCHD7, CHMP1B, CIC, CIMAP2, CKLF, CLIC1, CLIC5, CMAS, CMBL, CNKSR2, CNRIP1, COL18A1, COL5A3, COPS8, CPT1A, CR1, CREBRF, CRIPT, CST7, CTLA4, CTTNBP2, CUL5, CUL7, CXCR6, CYP4V2, CYTH2, DAPK2, DCLRE1A, DDIAS, DDX11, DENND11, DENR, DERL1, DGKA, DHCR24, DHTKD1, DIAPH1, DIXDC1, DNAJC16, DNAJC18, DNASE2, DNMT3A, DPF3, DSN1, DUSP2, DYRK3, EBP, EFCAB14, EGR3, ELF2, ELOVL4, EME1, EMP2, ENOSF1, ENPP2, EOMES, EPHB4, EPHX2, ERGIC2, ERI1, F2R, F8, FAM110C, FAM13A, FAM167A, FAM3C, FAM89B, FANCD2, FARP1, FAS, FASLG, FBN2, FCER2, FDFT1, FDX1, FEZ1, FGFR1, FOXP1, FYCO1, GAL3ST4, GATD1, GMDS, GNG4, GNLY, GPA33, GPC2, GPR160, GPR34, GRAMD1B, GZMA, H2AZ1, H2AZ2, HAPLN3, HEATR1, HLTF, HMGB2, HMGXB4, HMHB1, HOOK1, HOPX, HSH2D, HTR2B, HTR7, HYCC1, ICA1, IDI1, IFITM1, IFNAR1, IFNAR2, IFT140, IFT38, IGF1, IGLL5, IL15, IL16, IL2RB, IL6ST, INPP5F, IRF4, ITGA1, ITGA6, ITGB5, ITPRIPL1, JAKMIP1, JUND, KANK2, KAT2A, KCNAB1, KCNJ10, KIF3B, KLF16, KLHL7, KLK1, KNSTRN, LACC1, LAG3, LDLRAP1, LEF1, LMCD1, LMF1, LMTK2, LRP5, LRP6, LRR1, LRRC75B, LUZP1, LY9, LYAR, MACO1, MAL, MAMLD1, MAN1C1, MAP2K3, MAP3K5, MAPK1, MARCKS, MAST2, MCAM, MCF2L, MCM8, MDFIC, MED30, MED9, MERTK, METAP1D, METTL25, MGAT4A, MPEG1, MPZL2, MTRR, MUC20, MX2, MYH10, MZF1, NAPSA, NBPF1, NCALD, NDFIP2, NDST2, NDUFC1, NIBAN1, NID1, NLGN2, NNMT, NOG, NR4A1, NR4A2, NSD2, NT5E, OSBPL3, OTULIN, OXR1, PACS2, PAIP2, PAK2, PAQR8, PASK, PBX2, PCSK5, PDE4D, PDGFRB, PDK1, PECAM1, PFN2, PHTF2, PITPNM2, PKP4, PLA2G12A, PLAA, PLAAT3, PLAG1, PLAGL2, PLEKHB1, PLXNC1, POC1B, POLR1D, POLR1H, POLR3K, PPP1R2, PPP2R2B, PRAG1, PRDM1, PRF1, PRKAG2, PRKCB, PRKCE, PRMT2, PRPF40A, PRUNE2, PSMD10, PSMD12, PSTPIP1, PTPN3, PTTG1, PTTG1IP, PXK, QPRT, RAB27A, RAB42, RAD18, RALBP1, RAPGEF3, RASGRF2, RBM11, RBM15, RECQL, REG4, RETREG1, RFC1, RIMS3, RNF213, RNPS1, RPL15, RPL39L, RUNX2, SCARB1, SELENOH, SELENOP, SELL, SEPTIN4, SEPTIN8, SERINC5, SERPINF1, SERTAD2, SH2D1A, SH3RF3, SHC4, SIAH2, SIMC1, SLAMF1, SLC11A2, SLC2A3, SLC2A4RG, SLC35G2, SLC45A3, SLC4A7, SLC5A2, SLC7A6, SLC9A9, SMC1A, SNAP25, SNX25, SNX29, SOX13, SOX8, SPATA13, SPIDR, SPON1, SQLE, SREBF1, SRGAP2, SRSF4, STARD4, STK4, SULT1B1, SUN1, SUPT3H, SYNGR3, SYNM, SYT11, TAF4B, TAMM41, TBC1D31, TBC1D4, TBX21, TBXA2R, TCEA3, TCF7, TFDP2, TIFA, TIMM10B, TMED8, TMEM106C, TMEM107, TMEM204, TMEM86A, TNFRSF17, TNFRSF21, TNRC6A, TP53I11, TPM3, TRAF4, TRAK2, TRIM44, TRNAU1AP, TSG101, TSPAN2, TSPAN5, TSPOAP1, TTC9C, TUBGCP4, TXK, UBA5, UBR7, UBXN10, VAMP5, VPS53, VRK2, WASF1, WEE1, WWP1, ZBED3, ZBTB44, ZBTB46, ZFAND5, ZNF10, ZNF124, ZNF141, ZNF169, ZNF286A, ZNF410, ZNF418, ZNF503, ZNF587B, ZNF662, ZNF704, ZNF814, ZNF83, ZNF84, ZNF844

Column: supp_jiv447_jiv447supp_table1.xlsx-Sheet1-Unnamed_2
Caption: Supplementary Data
Genes (14): ACP2, ACTB, FASLG, GAPDH, GNLY, HPRT1, IFI30, PPIA, PRAG1, PRF1, RAB27A, RPLP0, TBP, UBE2D2
